Paper: PMC8196250
Gene lists read by software from the paper's tables and supplementary files (Rummagene). Names were converted to human gene symbols, whatever the organism studied; row order is not kept.

Column: bhab008.nxml--Gene
Caption: with regional expression of P2RX6, r = 0.43, and PAHBA = 0.022 (Fig. 1D-E; **Table 3**)  Spatial correlations between expression of 22q11.2 genes and 22q11DS CT deviance (ΔCT) severity, adjusted for age, age2, sex, and scannerP2RX6GNB1LAIFM3TANGO2DGCR8SCARF2RANBP1CLDN5MRPL40DGCR2MED15HIRAKLHL22RTN4RCOMTARVCFUFD1RIMBP3PI4KADGCR6LSEPT5DGCR6GP1BBPRODHC22orf39SLC7A4SNAP29SLC25A1
Genes (27): AIFM3, ARVCF, C22orf39, CLDN5, COMT, DGCR2, DGCR6, DGCR6L, DGCR8, GNB1L, GP1BB, HIRA, KLHL22, MED15, MRPL40, PI4KA, PRODH, RANBP1, RIMBP3, RTN4R, SCARF2, SEPTIN5, SLC25A1, SLC7A4, SNAP29, TANGO2, UFD1

Column: cercor-2020-00720_suppinfo_121420_bhab008.docx-3-Gene; cercor-2020-00720_suppinfo_121420_bhab008.docx-4-Gene; cercor-2020-00720_suppinfo_121420_bhab008.docx-5-Gene; cercor-2020-00720_suppinfo_121420_bhab008.docx-6-Gene; cercor-2020-00720_suppinfo_121420_bhab008.docx-7-Gene; and 4 more
Caption: the six donors, as defined by French and Paus (2015), is reproduced in the **Supplementary Information**  Click here for additional data file
Genes (28): AIFM3, ARVCF, C22orf39, CLDN5, COMT, DGCR2, DGCR6, DGCR6L, DGCR8, GNB1L, GP1BB, HIRA, KLHL22, MED15, MRPL40, P2RX6, PI4KA, PRODH, RANBP1, RIMBP3, RTN4R, SCARF2, SEPTIN5, SLC25A1, SLC7A4, SNAP29, TANGO2, UFD1
